Source: Rummagene, which extracts columns of genes from supplementary tables. Genes are given as human symbols even where the study used another organism, and not in the table's order.

Genes (38): BIRC3, C3, CCL20, CCL5, CD74, CFB, CSF2, CXCL1, CXCL2, EBI3, FOXJ1, ID2, IKZF3, IL23A, IL32, IRAK2, IRF1, LRRC49, LTB, MMP1, NAV2, NAV3, NFKB1, NFKBIA, NUAK2, PLA2G4C, RELB, SAA1, SAA2, SAA2-SAA4, SERPINB7, SOD2, TMT1A, TNFAIP2, TNFAIP3, TNFRSF9, TRAF1, UBD
Column: 41419_2024_Article_7325.nxml-Table_1-Name

Paper: PMC11751453
